Paper: PMC13402316
Gene lists read by software from the paper's tables and supplementary files (Rummagene). Names were converted to human gene symbols, whatever the organism studied; row order is not kept.

Column: 41467_2026_74117_MOESM5_ESM.xlsx-a_PMP34-id
Genes (874): FBXL22, PRAMEF25, RBBP5, HECW2, PRAMEF17, KCNA5, ZBTB22, SHPRH, WDR76, KBTBD13, CUL3, RNF187, BCL6B, FBXO22, MED8, METAP2, ZBTB8B, TRAF7, WDR5B, ZBTB16, DEF8, PEX10, RNF146, HUWE1, PPARA, ECT2L, DCAF5, PRAMEF15, JADE1, KCNA10, LONRF1, TRIM73, TNFAIP1, KLHL35, FBXO24, SMURF1, RNF39, PLAGL1, PHF20L1, TRIM38, RNF144A, TRIM21, KBTBD8, BTBD17, PHF6, TRIM60, MIB1, PRAME, ARIH2, TRIM49C, PAAF1, HOXB4, ANKIB1, MEX3A, RNF167, TRIM11, TRIM17, LGALS3BP, CBLB, RCBTB2, RNF4, KLHL8, ZBTB7B, CBL, OBI1, TRIM37, KCTD21, FBXL17, CDC26, KLHL22, KCND2, FBXW2, RBBP7, RAD18, ZBTB4, PHF10, KBTBD6, FBH1, NSD3, MARCHF6, ZBTB35, TRIM10, TRIM64, JADE2, TRIM55, LRRC14, KDM5B, DCAF7, RBCK1, KCTD2, HERC3, INTS12, TRIM26, NEURL1B, ZMIZ2, RBX1, KLHL11, GMCL1, ASB2, RNF215, TRIM23, ZNRF1, BTBD9, TRIM36, TRIM45, ASB3, RNF121, FBXO32, RAB40C, ASB15, RNF150, APPBP2, PHF11, RNF222, ZBTB34, IVNS1ABP, CHFR, CRBN, PHF1, MNAT1, POC1B, PRAMEF19, RNF166, TRIM14, RNF185, KDM4B, RNF128, KCNC1, WDTC1, COP1, ASB16, WDR24, KCNA1, GTF2H2, ZBTB43, FBXO27, TRIM27, ZNRF4, ANAPC13, FBXO17, FBXW7, DCAF6, KCNA2, KMT2B, BAZ2B, PDZRN4, SOCS2, MEX3C, ANAPC7, UBE4B, WDR26, PRAMEF10, WDR82, KCNS1, DCAF4, BTBD8, DZIP3, RNF126, KBTBD11, TRIM67, ZBTB26, KCTD20, DTX4, RNF151, UBE3A, RNF152, BTBD18, ANAPC11, TBL1XR1, XIAP, KCND1, KLHL41, HERC6, KLHL28, SPOPL, ZBTB8A, TRIM49B, BTBD10, KCTD5, KCNA7, TRIM71, BARD1, LRR1, HECTD1, CUL7, PHF19, LRRC28, RNF220, KLHL32, FBXO7, KLHL13, FBXL5, PRAMEF14, TRIM51, TRIM47, KCTD10, TLE3, KCTD4, MDM2, MID2, ZNF280A, RFPL4B, BIRC3, RNF41, ABTB2, UBOX5, MUL1, KCND3, PIAS2, KLHDC2, LZTR1, FBXO45, PRAMEF2, SYTL4, DCST1, TOP2B, ZBTB18, PRAMEF11, RNF186, ZBTB20, VPS41, ANAPC10, AHR, KCTD11, TRIM41, RNF19A, BTRC, AMFR, RNF213, RHOBTB2, FBXW11, WDR12, HERC5, MARCHF2, ZBTB45, ASB4, ZYG11A, PHF5A, ABTB3, NHLRC1, KLHL34, ZBTB40, HECTD4, ZBTB39, LNX1, TRIM42, LRRC42, ANAPC2, TULP4, DPF2, ZNF521, KLHL23, RNF6, ZBTB7C, PCGF2, PEX2, MYCBP2, MKRN2, CUL4A, KBTBD3, TRAF3, RNF212B, CUL9, ZBTB41, FBXL14, BTBD2, BIRC7, TRIM52, PHF8, ZNRF2, TRIP12, ASB1, NFX1, ENC1, FBXO48, DPF3, MARCHF8, CDC16, RNF225, IRF2BP2, NOSIP, KLHL1, VPS18, RNF135, CDC20, VPS11, UBR4, PYCARD, KLHL5, AREL1, PRAMEF5, KCNA3, FBXO28, ARMC5, PRKN, FBXO30, TRIM54, CBLL1, ASB6, RNF40, TRIM69, MARCHF5, DCAF10, KCNS2, KCTD15, FBXO31, MSL2, ASB14, TRIM9, KDM5C, RNF114, FBXL13, KBTBD2, SMU1, GPR75-ASB3, SKP2, DCAF13, RHOBTB3, KLHL15, PPIL2, DCAF12, PLAG1, LRRC41, SIAH1, ZSWIM8, TRIM64B, SHKBP1, PRAMEF12, DCAF17, HECW1, KLHL26, RNF8, FBXO44, DTX3, KLHL25, CCIN, CUL2, EED, LRSAM1, KCTD12, PAFAH1B1, BTBD16, ZBTB37, RFFL, KAT6B, STUB1, KCNG2, RC3H2, TRIM8, CCNB1IP1, DDB1, PELI3, KLHL4, ANKFY1, WSB2, MYNN, DET1, ZNF341, PRAMEF18, RNF43, BTBD1, KCTD3, KLHL3, ZMYND11, RNF224, PHF2, KLHL2, KCNB1, KCNA4, GRWD1, KMT2C, BTBD3, PWP1, WWP1, RNF17, MID1, CBLC, BAZ1A, ZBTB33, RNF26, TRIM35, RNF113A, ZBTB3, TRPC4AP, SH3RF3, PHF20, RSPRY1, FBXO15, BECN1, HERC2, ELOA, FZR1, CUL1, KCTD13, ZBTB46, SKP1, ZSWIM2, RFPL2, KCTD16, KCNC2, IHO1, TRAF5, CHD5, SOCS3, TRIM65, ASB18, ZYG11B, RNF115, PEX12, UBR1, WDR59, PJA1, KCTD18, MTF2, WDR5, FBXW12, DDB2, FBXL12, JADE3, ASB10, KCNG3, RNF24, VPS8, PHF7, LONRF2, TRIM29, FBXO10, GZF1, SOCS5, RNF216, RCBTB1, RNF44, FBXO46, KCNC3, FBXL8, TRIM50, RAB40AL, RNF103, TRIM28, DTX1, UBR7, PIAS4, RNF5, RNF19B, RNF217, KCNV2, TOPORS, TRIM58, ZFTRAF1, HERC4, AFF4, MEX3D, TRIM7, TBL1X, PRAMEF26, FBXO16, UBE3B, KDM2A, RAB40B, ZBTB24, KLHL27, BFAR, ZBTB25, CUL4B, FBXO41, TTC3, ZSWIM5, FBXL19, FBXL4, TRAF4, CHD4, KLHL42, WDR53, FBXL15, NLE1, KDM2B, SOCS1, NABP2, TRIM39, RNF170, RNF25, ASB11, RMND5A, MTMR8, PHF23, RNF125, ZBTB9, SH3RF2, PHF14, HACE1, FEM1C, TRAF6, KLHL24, LTN1, KLHL40, TRIM72, WDSUB1, BTBD19, BTBD6, NSD2, SOCS6, SYVN1, PCGF3, ANAPC1, IRF2BP1, IBTK, CDC23, FBXO4, BIRC2, CISH, ABTB1, TRIM49, ASB13, MYLIP, RNF122, TRIM56, TRIM22, SPSB3, MARCHF7, MDM4, TRIM32, RNF133, PHF3, PIAS1, KCNC4, FBXO6, RFPL1, ASB17, FEM1A, KBTBD4, RAB40A, KLHL18, TRIM5, IKZF1, SNRNP40, CDC27, PCMTD1, CORO7, RNF31, TRIM59, UBR3, PRPF19, RNF208, PCMTD2, RNF113B, SCAF11, MAEA, DCAF15, ZBTB38, DCAF1, GNB2, ZXDC, BACH2, RNF180, RAPSN, VHL, CDCA3, RNF2, ZBTB6, UHRF1, RNF34, KAT6A, FANCL, UBE4A, DPF1, KCNF1, BACH1, SKIC8, NACC1, MKRN1, MARCHF4, RLF, MKRN3, CBLL2, ZER1, KLHL7, HECTD3, RNF214, MGRN1, UHRF2, BRCA1, TRIM33, KCTD9, TRIML2, RNF14, WSB1, HLTF, TRIM31, MARCHF1, TRIM77, ZFYVE19, KDM1B, TRIM40, RNF207, LNX2, RNF183, BAZ1B, ZBTB21, KLHL30, BMI1, FBXO2, RNF144B, BTBD7, NEDD4L, KBTBD7, ZBTB32, SYNGAP1, FBXO43, KCTD8, ELOA2, ZNF598, BRWD1, AMBRA1, G2E3, RNF145, KLHL14, TRIM44, LITAF, ANKRD9, TRIM34, RNF169, RLIM, FBXO34, MARCHF10, PHIP, ARNT, UBR2, ZNF280B, FBXO8, DCAF11, FBXW9, TRIM6, ASB7, RNF20, KLHL29, PCGF5, SPOP, CIAO1, TRIM61, AVP, TRIM15, RNF141, LRRC58, DCAF16, TMF1, NABP1, DTX2, FBXO40, RNFT2, TRIM74, NFXL1, NEDD4, PHF21A, MECOM, TRIM2, PATZ1, TMEM129, KLHL21, SOCS4, FBXW4, FBXW10, RC3H1, TRIM4, UBR5, ATG16L1, KDM7A, UNK, RHOBTB1, ZBTB44, FBXW8, PRAMEF13, ATRX, CGRRF1, SOCS7, PDZRN3, DTX3L, FBXL6, TRAIP, FBXO39, PCGF6, FEM1B, KCTD7, TRIM68, RFWD3, FBXO25, HECTD2, MEX3B, ZBTB5, KCTD6, NSMCE1, RNF123, ZNRF3, PRAMEF8, ZBTB10, ASB8, SMURF2, RNF157, ZBTB48, RMND5B, FBXW5, MIB2, FBXO11, WWP2, ZBTB1, TRIM64C, CBX4, AIRE, TRIM24, RNF130, CORO6, FBXO36, KCNRG, FBXO21, TRAF2, SH3RF1, KLHDC10, RNF11, KLHL9, FBXO9, RNF111, FBXL7, RNF149, KLHL6, RICTOR, KCNV1, TRIM6-TRIM34, RNF175, FBXO47, PRAMEF22, ANKRD39, SPSB4, ASB9, ZBTB42, ASB12, RNF7, PJA2, TRIM49D1, ZBTB7A, KCTD17, RING1, CUL5, BAZ2A, UBE3C, KLHL36, RNF10, TRIM3, CNOT4, RNF139, CCNF, KLHL12, KCNG1, RNFT1, OSTM1, KLHL20, RNF168, UBE3D, ZBTB2, MARCHF11, TRIM25, GLMN, KCNG4, NACC2, TRIM62, PHF13, ANAPC4, SIAH2, RAG1, TRIM13, LONRF3, TRIM43B, NEURL2, SPSB2, KCNS3, FBXL18, RBBP6, ZMIZ1, KLHDC3, RNF112, TRIM48, PHF21B, RBBP4, KCTD1, RNF138, KDM5D, RNF182, KATNB1, FBXL16, TRIM43, TLE2, RNF212, KMT2D, KLHL31, ZNF511, ITCH, NSMCE2, KLHL38, PRAMEF1, TLE1, NSD1, NEURL3, ZBTB17, HIC2, FBXO3, FBXL20, KCNA6, RACK1, FBXO5, FBXO42, ERCC8, DCAF8, ELOB, ZFPL1, MAP3K1, TRIM46, PELI1, TRIML1, PRAMEF7, MARCHF9, ZBTB47, FBXL2, RNF148, KLHL17, HERC1, KCNB2, ELOC, HIC1, ZC3HC1, KCTD14, BRAP, SLX4, PCGF1, PIAS3, UNKL, ARIH1, RFPL3, PHRF1, FBXO38, DTL, SPSB1, KBTBD12, ANAPC5, ZBTB14, FBXL3, ZBTB49, RCHY1, ZSWIM6, PML, NUP43, PELI2, FBXO33, ZBTB12, RNF181, KLHL10, TRIM63, DDA1, NEURL1, ASB5, ZBTB11, ARK2C, RNF223, PHF12, RNF32, RFPL4AL1, KCTD19, GAN, SIAH3, TRAF3IP2, KLHL33, RNF38, RNF13, RFPL4A, KEAP1, PRAMEF20, BCL6

Column: 41467_2026_74117_MOESM5_ESM.xlsx-c_PEX11B-id
Genes (873): RFPL3, WDSUB1, SOCS6, FBH1, RNF139, CGRRF1, KLHL38, TOPORS, RCBTB1, RING1, BTBD2, FEM1B, CORO7, SIAH1, TRIM41, BTBD1, KCNA7, RNF114, LNX1, DDB1, KCNV2, RNF144B, LRRC14, UBR3, ZFTRAF1, SKP1, NEDD4, ZBTB1, TRIM21, KCTD2, PML, ZNF511, NABP2, ZFPL1, ZSWIM6, RNF169, TRIM15, MEX3A, NUP43, RLF, KLHL11, CBLC, KCTD18, GRWD1, BCL6B, DDA1, DDB2, RAB40C, PLAGL1, PHF1, HLTF, ANAPC10, KCNC4, FBXO30, KBTBD2, ZBTB38, PRAMEF13, NFXL1, KCNS3, SHKBP1, TRIM73, CBLL1, ZBTB39, TRIM37, BAZ2B, FBXO7, RNF212B, MDM2, ZYG11A, PCGF2, KLHL32, ANAPC1, FZR1, TRIM39, ANKRD39, ARIH1, MUL1, HERC3, BTBD10, TRIM54, GAN, MAP3K1, TRPC4AP, FBXL8, LONRF3, ASB15, KLHL21, KLHL36, PHF14, SNRNP40, ATRX, KDM1B, RNF149, FBXO15, UHRF1, MYCBP2, MEX3D, PIAS2, FBXL14, AREL1, KCTD6, ERCC8, MSL2, RFPL4B, FBXL2, SPSB2, KCNC3, HERC1, FBXO47, BRCA1, AFF4, PCGF5, ZBTB7C, TRIM47, NACC2, RNF14, ZBTB7A, KCNG2, KDM7A, KBTBD3, TRIM55, ASB18, ASB6, MARCHF4, ZMIZ1, RNF38, RNF11, WDR5, RCHY1, FANCL, BAZ1B, RNF133, PRAMEF17, NSD2, UBR5, MARCHF5, UBR4, SH3RF3, VPS41, KLHL3, RNF43, TRAF7, RNF5, RNF144A, MDM4, SMU1, ELOA, TRIM49C, UBOX5, ZNF341, TRIM59, FBXW10, RC3H1, RMND5A, TRIM43, KLHDC3, SPSB1, LRRC58, LRRC28, ZXDC, PRAMEF20, MKRN2, DCAF17, MTMR8, MGRN1, SPSB4, CBLL2, MAEA, FBXO24, TRIML2, RNF10, ANAPC5, PRAMEF8, ZBTB17, KDM5C, FBXO9, TRIM45, GMCL1, KBTBD11, PRAMEF2, ASB1, RNF217, ZBTB42, TRIM2, RNF152, MTF2, RBBP6, PCMTD2, TRIM33, RACK1, PRAMEF7, FBXO21, TRAIP, RNF216, CUL1, IRF2BP2, RNF122, BRWD1, KEAP1, KCTD19, DCST1, TRIM35, ELOB, KLHL7, KLHL14, CIAO1, TRIM32, FBXO48, RAD18, RNF17, KCNRG, KLHL13, ECT2L, KLHL15, DPF2, PLAG1, PRAMEF19, KCNA4, ANAPC11, RNF135, ZNRF1, PDZRN3, KCNF1, AHR, MARCHF11, TRIM62, KCNG1, ZNF521, NEDD4L, PRAMEF10, MIB2, MID2, FEM1A, KLHL1, RNF6, KLHL26, RNF166, KCNV1, ZMIZ2, MARCHF6, RBX1, MARCHF2, ANKIB1, KLHL5, TRAF5, TRIM52, KLHL17, DTL, DCAF1, ARNT, RNF183, TRIM6-TRIM34, KLHL22, WDR59, FBXL20, FBXW11, RNF31, ZBTB26, SMURF1, RNF39, LTN1, KCTD3, TBL1XR1, SOCS2, TRIM49, LGALS3BP, FBXO11, TRIM17, KCNA5, RNF187, ZBTB8B, DCAF10, RNF222, KCTD4, GLMN, SOCS1, BTBD18, ZBTB16, KLHL30, ZBTB43, AMFR, DCAF7, RNF186, TRIM36, HERC4, ZBTB40, NACC1, GZF1, BTBD16, KCTD8, PRAMEF15, KCNA6, RNF213, PIAS4, MARCHF9, ZNF598, KCTD5, NFX1, TRIM40, NSD3, FBXL17, HIC1, CUL9, BACH2, RNF4, FBXO4, KLHL20, KBTBD12, PRAMEF25, PHF21B, KCTD15, ZBTB25, ZER1, PIAS3, PHF20, HOXB4, NSD1, HECTD1, FBXL12, FBXO34, NSMCE2, PHF5A, ZBTB4, IBTK, PHF2, TRIM23, RNF180, ZNRF3, ZBTB18, KCTD9, FBXO17, PYCARD, KCTD10, FBXO39, TRIM64, DCAF15, RNF220, TLE2, MED8, ABTB3, ATG16L1, ZBTB22, PRAMEF12, LITAF, KCND2, FBXL3, FBXO38, RNF126, ASB10, SYTL4, KLHL33, SKP2, MYLIP, RNF20, TRIM68, ASB16, KCNS2, NOSIP, MKRN3, FBXL16, NEURL3, UHRF2, ASB5, UBR7, KCTD14, RSPRY1, ZBTB14, BIRC2, PATZ1, ZNRF2, KCNA1, RNF103, WSB2, ARMC5, BAZ1A, PDZRN4, PHF6, BCL6, PCGF1, ZBTB21, PCGF6, ZBTB5, UBE3B, KLHL27, RICTOR, TRIM65, TRAF3, KCNB1, KLHL40, PHF20L1, KBTBD4, RNF223, RNF170, MEX3C, JADE2, BFAR, LZTR1, FBXO22, FBXO41, BRAP, WDR5B, DTX1, BTBD8, FEM1C, TMF1, VPS8, ASB4, TBL1X, RNF112, TRIM34, TRIM31, SOCS4, TRIM58, CDC23, TRIM64C, LONRF1, PPARA, ASB17, PAFAH1B1, UBE4A, TRIM42, WDR53, PHF23, RNF111, KCTD20, FBXO5, NEURL2, CUL4A, DPF1, TNFAIP1, DCAF4, GTF2H2, RNF19A, TRIM8, PJA2, PHF7, RHOBTB3, KLHL12, TRIM5, FBXO16, KCNB2, KMT2D, CUL2, RNF224, RFPL4A, NEURL1B, RNF113A, DCAF6, CCIN, RNF130, PRAMEF26, TRIM9, CDC27, METAP2, RNF32, TRIM11, RLIM, CBX4, BIRC7, UBE3A, KCTD17, ARK2C, RAG1, CUL4B, RNF123, ZBTB6, FBXL18, BTBD3, TRIM27, TRIM48, SKIC8, POC1B, RNF168, KCTD12, UBE4B, PRAMEF11, BTBD19, FBXO32, KCTD13, HECW1, LNX2, CBL, ZBTB49, ZBTB32, DCAF12, PRAMEF14, KLHL31, FBXL22, RNF157, DCAF8, VHL, TRIM77, UBE3C, ASB2, KLHL8, DCAF11, RNF25, RNF181, KCTD16, KCTD1, FBXW8, KBTBD13, RMND5B, WDR82, CUL7, PHF19, RNF207, KLHL9, CUL3, LRSAM1, UBE3D, HERC5, KDM4B, FBXO25, ZC3HC1, CUL5, KLHL42, LONRF2, INTS12, DTX2, PIAS1, KCTD11, CISH, FBXW9, TRIM63, PRAMEF22, RNF138, KDM2B, HERC2, PCMTD1, MKRN1, TRIM60, ZMYND11, KCNA2, HACE1, FBXO6, IHO1, TOP2B, RAB40A, TRIM49B, FBXW2, DTX4, OBI1, KLHL29, ZSWIM8, HIC2, MARCHF1, KCND3, KCNG4, FBXL7, HECTD4, IVNS1ABP, FBXO44, TRIM64B, FBXO3, PRAMEF18, ZYG11B, TRAF3IP2, RFFL, ZBTB8A, RNF146, CHFR, PEX10, FBXL15, FBXL6, TRAF4, WWP1, RNF141, TRIML1, TRIM72, ASB12, RNF185, FBXO43, PRKN, BMI1, TLE3, KBTBD7, RNF2, ZNF280B, TRIM50, FBXO2, ANAPC2, TRIM6, HUWE1, RNF115, RFPL2, FBXO45, RHOBTB1, FBXW12, CRBN, PHF10, UNK, KCND1, KMT2B, ZBTB46, PPIL2, ANAPC13, BIRC3, PELI2, RNF145, KCNS1, KDM5B, TRIM25, KLHL4, TRIM49D1, TRIM3, BTBD7, PRAME, BTBD9, AIRE, PHF3, SCAF11, RC3H2, RNF182, RBBP4, TRIM69, PELI1, BAZ2A, KCNA3, ZBTB3, TRIM13, XIAP, RBBP5, KLHDC2, MARCHF8, ANKRD9, DCAF16, RFPL1, RNF41, ZBTB48, KCNC2, KBTBD8, ANAPC4, EED, CDC16, KDM2A, MARCHF7, APPBP2, LRRC42, TRIM24, DPF3, AVP, IRF2BP1, TRIM26, ZBTB44, PHRF1, KBTBD6, RBCK1, ABTB1, WDR12, ASB7, KCTD21, FBXO36, PHF12, SOCS3, ZFYVE19, RNF26, KDM5D, KLHL35, ENC1, SHPRH, KLHL10, LRR1, TRIM71, FBXO10, ZBTB35, SYVN1, KLHDC10, SIAH2, TRIM56, FBXO33, TRIM29, IKZF1, RNF19B, RNF212, RNF24, GNB2, ZBTB45, MID1, FBXO40, SLX4, PCGF3, FBXW4, JADE1, PHF8, RNF40, TRIM67, PJA1, DTX3L, NHLRC1, ANKFY1, NABP1, COP1, ZSWIM5, BTBD17, KATNB1, TRIM7, RNF225, BECN1, CBLB, FBXW7, ITCH, TRIM43B, BARD1, RNF121, ASB13, TRIM10, PEX2, FBXO27, ZNRF4, PEX12, ZBTB12, KAT6A, TULP4, ABTB2, FBXL13, FBXO46, BTRC, HECW2, DCAF13, CHD4, G2E3, TRIM46, RNFT1, RNF150, ZBTB20, WDR24, WDR76, ASB3, FBXO8, FBXW5, CCNF, VPS11, ZBTB41, KLHL6, CHD5, PHF21A, MECOM, SPOP, NEURL1, RNF148, KMT2C, RNF44, RNF13, FBXL4, ZSWIM2, PWP1, RNF128, ZBTB24, KCTD7, SOCS7, RNF151, KCNA10, ZBTB47, KLHL25, ASB14, PRAMEF1, ASB9, TRIM4, TRIM28, ZBTB34, KCNC1, AMBRA1, GPR75-ASB3, CCNB1IP1, FBXL19, SH3RF1, RNF214, ELOC, PELI3, KLHL2, FBXO42, RNF113B, HERC6, RFWD3, ZBTB37, DCAF5, CDCA3, ANAPC7, UNKL, KAT6B, PRPF19, PAAF1, ASB8, CDC26, ZBTB10, WWP2, KLHL41, ZNF280A, RAB40AL, RNF8, BACH1, TRIP12, KLHL34, TRIM74, PHF11, RBBP7, ZBTB33, MIB1, HECTD2, WDR26, SOCS5, RNF34, WDTC1, HECTD3, MYNN, FBXO28, ZBTB2, PHF13, RAPSN, DZIP3, RNF175, TRIM51, TRIM44, TMEM129, JADE3, UBR1, TRIM61, RCBTB2, RAB40B, SMURF2, LRRC41, SPSB3, KLHL24, ZBTB11, RNFT2, DET1, RNF167, CNOT4, RFPL4AL1, TTC3, RNF7, CORO6, ELOA2, WSB1, KCNG3, RHOBTB2, DEF8, TRAF6, PHIP, STUB1, MNAT1, VPS18, UBR2, RNF125, SIAH3, TRAF2, PRAMEF5, SH3RF2, KLHL18, RNF215, NSMCE1, DTX3, FBXL5, KLHL28, FBXO31, SYNGAP1, CDC20, TRIM14, BTBD6, TRIM22, SPOPL, MEX3B, ZBTB9, ZBTB7B, TRIM38, RNF208, TLE1, KLHL23, NLE1, ARIH2, ASB11, OSTM1
